Paper: PMC5042973
Gene lists read by software from the paper's tables and supplementary files (Rummagene). Names were converted to human gene symbols, whatever the organism studied; row order is not kept.

Column: 10661_2016_Article_5609.nxml--Fraction; 10661_2016_Article_5609.nxml--Unnamed_0
Caption: on the one hand and the content of copper fractions on the other (Table **7**)  Simple correlation coefficients between nitrogen, pH and total copper content, and copper fractions in the soil−CaF1F2F3F4F5F6F7
Genes (5): ATP5PF, F2, F3, F5, F7
